Paper: PMC9795062
Source: Rummagene, which extracts columns of genes from supplementary tables. Genes are given as human symbols even where the study used another organism, and not in the table's order.

Column: DataSheet1.CSV--Gene_Symbol
Caption: Click here for additional data file
Genes (61): ADGRD1, ADRB1, AGT, ANGPTL4, BCL2A1, BUB1B, CA8, CALR3, CCDC125, CCK, CD4, CES1, CFB, CNGB1, COL1A1, COL1A2, CREB3L1, CRYBG2, CYP1B1, DKK2, EPCAM, EPHB2, F13A1, FMOD, FRZB, GABRG2, GJA1, GPC1, GRSF1, HCAR2, HMGCS2, HSPE1, IL33R, KCNMB4, KIF23, KRABD5, LAMC3, LNX1, LRRC38, MIA2, NEBL, NTRK2, PARP4, PBK, PPFIA2, PRDM7, PRSS12, RAB3IL1, RBPMS, RPL12, SEZ6L, SFRP1, STAC2, STMN1, THBS1, TMPRSS11D, UBXN2A, UROC1, WNT6, XPNPEP3, ZNF469
